Paper: PMC6848179 (part 1 of 2)
Source: Rummagene, which extracts columns of genes from supplementary tables. Genes are given as human symbols even where the study used another organism, and not in the table's order.

Column: 41398_2019_642_MOESM5_ESM.xlsx-FControl_overlap-Symbol
Caption: S5. We next compared DEGs in males with MDD to male-female human DEGs (Table **S4**)  Supplemental Table 4
Genes (1417): VEGFA, TUBA4A, ABLIM1, MED16, FAR1, PIK3CD, FBXW5, PKD1, MLST8, BSDC1, COL23A1, ASAH1, NSMF, YPEL4, TAOK2, FUT9, TASOR, KDM3A, MRPL41, ZNF175, PNMA8B, PCGF5, NR2F1, FARSA, ZBED5, ARID2, KTN1, DSEL, CAMKMT, SGCD, INAFM1, GPX4, MIF, OGFRL1, TMEM168, GABPA, APH1B, DICER1, MT3, ZNF644, THAP12, ERI1, TESC, ILF2, NLRP1, PPM1F, BTNL9, KCTD17, ADCY6, RTN4R, PTGES2, GABRG1, DPH6, CEP170B, LTN1, CER1, UBQLN4, RBPJ, NDUFS8, SP3, HAGH, CHRD, LAGE3, EPN1, TAF6, SLX4, PPP6R3, UFL1, MDM2, MAB21L1, ATL3, GRK6, CEP78, DLX6, ARHGEF25, SMAD5, INTS1, POT1, BBOX1, AGO4, JPH4, GALNT14, RPL39L, CCKBR, NEURL1, TOP1MT, CEPT1, C18orf54, ACOT8, POU3F2, SEC62, FBXO41, LRRC42, EGFR, MAP1S, SYT5, MEIS1, ELOVL5, CACNB3, CLK1, AGO3, ANKRD37, NHLRC3, TOX4, FERMT2, CAMK2N1, TCEA2, TMEM50B, LRRC2, MGAT4C, NDUFA2, NMRAL1, TESK1, PLOD2, FRS2, RAB15, TMEM240, WIZ, ATXN7L3, ATP5MF, CBR4, NCBP1, USP13, ERMP1, TET1, INO80D, TTLL12, KCNJ4, SLN, SBF1, SLC39A6, STAG2, ANAPC15, FGD4, ZNF124, IRF2BP1, GJB2, ST8SIA1, SLC35A3, CC2D1A, MLIP, LY6H, ARPC5L, MEIS3, DNAJC5, BRK1, TMEM47, JPH3, TUG1, HPCAL4, FBXO44, DGKQ, PON3, GXYLT1, LDB1, TOMM22, HBP1, CNOT6L, PPARD, ANKRD28, C2CD4C, GAN, PALLD, NUDT14, PAK2, RPS18, ATP5ME, GRAMD4, MICOS13, ABCD3, STARD10, COPRS, MPPED1, LRCH3, DMRTA1, ARHGDIG, DGCR6L, SUMO3, NECAB3, SPSB3, IGSF21, PPP6R1, STX1A, MCF2L, TRPM8, PAWR, LAMTOR4, NHP2, LMO4, RAB30, KLF12, NAP1L4, ASPH, SPTBN2, ARHGAP42, PCSK1N, BAG6, CD38, ALDOA, TTPA, RUNDC3A, YPEL3, COXFA4L2, CPNE3, NPL, MANEA, STT3A, MBD3, TMEM33, KCNT1, ARRB2, TMEM132D, TWF1, TSR3, SBF2, C11orf68, DLGAP4, BBLN, NR2F6, CPSF1, ZNF606, GRIK1, ARL13B, C1orf115, MAPK8IP2, MED13, CHCHD6, NFIA, PREX2, HSD17B12, MRPS17, SOD1, SUPT20H, CTXN1, SSBP4, PNKD, ZNF335, AGBL5, TCEAL6, NDUFA8, SSPN, GOLM2, NPAS3, KATNB1, UBE2S, SMCHD1, SSR1, CLCN3, LIMS1, FBLN2, SEMA5A, PIGF, ABHD3, AP4E1, KCNQ2, RASGRF2, IGSF9B, PAXBP1, SH2D3C, STRN4, TAS2R31, SIRT1, MIER1, USP37, IRX2, H2BC15, SCAF1, RPL6, EVL, FIBIN, PHIP, ZNF207, RAB31, TMEM41A, PITPNM3, DENND6A, USP1, AR, TSLIG3C, REXO1, RAB11FIP4, TRIR, CA10, ZNF445, ATP5MC1, RPL7A, UQCRQ, NDUFB8, KIFC2, VPS51, RPL36, POP7, GALNT1, FLT3, TECPR1, LRP3, CDCA5, NAPA, EXO1, EQTN, LRAT, KIF21B, OLFM2, WDR83OS, IMPDH1, NMD3, ELOB, ZNF81, SLC20A2, ZNF697, SNCB, SMARCD3, HMMR, HCFC1R1, TMEM170A, UNC5A, LMBRD1, NPDC1, PPIA, SLC38A9, LIMD2, ZBTB26, ADCYAP1, BTBD7, WDR86, CCNT1, ITGB8, CES2, PAG1, KLHL28, NT5C2, ASB4, TCEAL2, PITPNC1, RHOBTB2, TMEM106B, MAP3K7, RFX4, NAA38, RPL26, GK5, THAP5, PSD, MSI2, SNX24, MAPK8IP1, CHD5, PRPF40A, KIF3C, G6PD, EEF1A2, RPL15, RMDN1, LRRC58, SUMO1, UEVLD, PTAR1, CTNNBIP1, THOC2, PAQR8, ALS2CL, INKA2, PLD3, MYBL1, STK3, LACTB2, TMC7, BEGAIN, ALYREF, GADD45GIP1, NFE2L2, SLC17A7, SVBP, CRY1, RCOR2, ZNF518A, KCTD7, PHC3, PDE4C, SPTBN1, COX6B1, ARL16, ABLIM2, SFT2D2, STXBP3, SUCO, MAGOHB, TUSC1, NDUFA13, MTCL1, SMC3, ZNF680, SNAP47, HEATR1, CHMP4B, MTM1, ZNF480, ZFAND4, TRPM2, CAMK2A, ENDOG, SNX13, TAF1A, AGPAT4, MEX3C, HMGXB4, HMBOX1, MRPL34, NT5C3B, UBE2H, NF2, CACNA1A, SREK1, ZMYM1, LASP1NB, ZFP69, ZMAT1, HRH3, SPX, TFPT, DOC2A, KCNIP3, LMAN1, MAPK3, GPR75, DTX3, FBXO30, CHTF8, STMP1, USF2, PIBF1, NGRN, DEAF1, HIBCH, INTS13, CLCC1, LDAH, MCAT, EXOC3, PKIG, KCNN1, STIM2, ZNF430, TPGS1, GOLGA4, MEGF10, SNU13, CLPB, MBOAT2, BICDL2, PPP1R9B, PTCD3, IL17RD, CNOT6, EXOC7, ZNF655, RGS11, TSPOAP1, MAP3K12, DUSP23, ZNF628, STAC2, ATOSA, BMERB1, CHMP1A, METTL14, DNPEP, GPC1, BEX1, FGF2, DOK4, UBA3, MATCAP1, UBL4A, IL6ST, MAP3K2, OTUD5, SHC2, LTAP1, SYNJ2BP, PCDHB15, RPL14, PIK3C2A, ERGIC2, P4HA1, TUSC2, TRPA1, ZNF521, ZNF28, ZDHHC8, GDAP1L1, BAIAP2L2, TPM3, RPS6KL1, CCPG1, SMIM15, SEC24A, RNF170, ZNF605, LGR4, PIN1, PTGR2, DUSP3, TMEM38B, ITGA6, RHEBL1, DPF1, ATP13A5, PACSIN1, CCT6B, CCM2, ZNF677, PHYHIP, NDUFB7, LCA5, ZBTB45, ENTPD5, B4GALNT4, THAP4, AP1B1, MAP1A, RIMS4, MAST2, ERCC4, LDLRAD3, HABP4, RRM1, GPS1, CPB1, KCTD3, ZNF181, PIGA, TAGLN3, CIZ1, HSD17B6, PRKAA1, PDZD8, SEMA6B, PDF, KIF17, APBA2, CAPN15, CYP7B1, RPL10A, EMX1, TKFC, ELOF1, CSNK1E, PTPDC1, IQSEC2, YDJC, PRKG1, CACNA1I, NELFB, SNRNP25, FICD, VPS28, ENSA, NAA25, METTL4, MIS12, MYBBP1A, CCDC50, KIF1A, FBXO7, MEF2D, PCDHGB1, EFCAB14, MAZ, TCOF1, RHOQ, PPP6R2, COL26A1, UBA6, RHOBTB3, RIF1, GPC5, MAP1LC3A, TGFA, ABCB7, CAPN7, NOS3, PPP1R35, RPS6KA4, GNAZ, N4BP2L2, RNF187, MISFA, RPL35, APRT, NAE1, SLC7A11, ARPC2, ITGAV, MZT2B, GPR162, MYO6, IKZF2, PRXL2B, KLHL26, DTX1, GABARAP, GAS2L1, NEURL4, ACAP3, SERP2, ATCAY, VIRMA, USP47, MROH1, ATP6V1G2, CORO1A, BEX3, RPS7, ZHX1, BCL7B, SCN4B, NHSL3, CCDC77, ABLIM3, TBL1X, MTA3, ECSIT, TTBK1, SLC25A23, MIB2, LMTK3, GAP43, MATK, RALA, ERP44, MLLT1, CSNK1G2, EEF2, LRP6, TMEM220, ASB2, ZNF24, FBXL4, TMEM132A, FAM32A, UBR5, PPL, FAM89B, MED24, THAP2, MLXIPL, AP2A2, RNF157, BCHE, ANKAR, TTN, ANKRD13D, TSPAN12, IKZF5, TBC1D8, DCN, ANKRD39, ST3GAL2, TMED5, RNF41, JAM2, PIGN, ATP6V0A2, AIP, RAB21, BRSK2, TXNL4A, ARSB, MGAT5B, EDF1, AGAP3, POU2F1, KIAA1958, NDUFS6, EFHD2, CCDC85B, YIPF6, PGGT1B, THOP1, ERCC6, CRYBG3, SREBF2, AMDHD2, PSMB7, PLSCR4, OXSR1, TEFM, ACO2, NCS1, NEDD1, TULP3, XPO4, BAP1, SPMAP2, UBL3, UTY, CCAR1, CAMTA2, RBAK, ZNF638, NYAP1, CEP95, TLCD5, ADAMTS10, UBE4A, DENND6B, E4F1, TMEM41B, TPR, FGD5, ZIC4, WTIP, LIFR, TRDMT1, ZNF260, ADGRB1, INCENP, ZIC3, TCEAL5, HDAC5, MICOS10, SYNPO, TPM1, RDH11, CBX6, ASCC1, GNG12, HLTF, GAK, RFTN2, ZNF253, TOM1L1, SCAND1, NR3C2, CUX2, UBXN4, UBXN7, IRX1, MBIP, PSEN1, GSK3A, CASKIN1, MRPL39, RIC8A, SPTBN4, SLC38A1, IGFBP4, ESF1, TTC9B, SLC11A2, AGL, TPI1, YAP1, PPP1R3F, SPATS2L, TMED7, MAPK8IP3, RPAIN, HSF4, SLC35D1, CRYBB1, ITM2B, ZNF395, PRDX5, SAMD8, ATG4C, ANKRD24, RUSC2, IL20RA, DPY19L4, SLC35F5, DDA1, UBL5, NME1, GRK2, C12orf43, RPL8, USP48, BCKDK, BRSK1, GALNT3, CPT1C, ZFP14, LIN7B, SLC25A48, ZBTB5, ZNF624, EMC2, MPND, PIP5K1C, IL12A, INO80B, XTBD1, PLRG1, TAS2R7, SFT2D1, STK32C, POLR2I, COX4I1, FEM1C, OSBPL9, MAST3, CLTB, CPLANE2, TMEM9B, ATP5F1D, CDK9, PTGIS, KIF5A, KANK3, PIH1D1, RALB, PRSS12, CBX7, PHF10, DLGAP3, C12orf60, DCAF11, CKB, CHPT1, SENP7, MTERF1, CAMSAP3, LZTS3, CBX5, RTL8C, PPARG, NEUROD2, RPS15, HES1, GABARAPL1, CDC37, ZIC2, AGBL3, ZDHHC2, SLC41A3, SHANK3, NBEAL1, ZBED6, DDX41, PNPLA7, PMP2, TRNP1, UBR2, CABP1, CACNB1, WDR13, TEAD1, PRPF39, ZC3H12C, CHCHD10, SOCS4, GPAA1, LEAP2, DDN, FZD9, PDE11A, LPIN1, DCAF4L1, PRTFDC1, TUBB6, MINDY2, BNIP3, P2RY1, EPRS1, ZNF654, MYPOP, ZNF678, YIPF4, ZNF528, RTN2, PNCK, UQCR10, ZFX, AGPAT2, MFAP3L, EPHB3, NDUFB10, NEK1, U2SURP, ZBTB14, RBFOX3, ZC3H7B, MITF, LRFN4, CDC34, PDZD4, TTR, BCL2, CASQ1, TARS3, ACVR2B, SBK1, HACD2, SLC71A1, RTN4RL2, TFR2, RO60, RAPGEF6, AHCYL1, MOB3B, NOXRED1, VPS13C, EXOSC5, TBC1D12, CPNE7, TM2D1, PSME3, GAPDH, GLDC, EXTL1, EDNRB, USP3, ARF5, GLRX, MYL12B, SMS, KLK7, TLCD3B, ELMOD2, GRIPAP1, KNDC1, RPLP2, MEGF9, PPP1R26, AP1S1, PLCH2, GFUS, RAP1GAP2, INTS2, GPR137B, TBC1D1, CCNL1, RHCG, RIMS3, RNF217, RNF126, ABR, ADAM10, PLA2G7, MTF2, CYB5R4, HGS, ELK1, RNF113A, RBM12B, DPY19L3, MRPS12, TUBA1B, ZNF684, LASP1, DOCK7, INPP5J, ASPNAT, CHRNA4, C19orf47, IRAG2, ENAH, MAST1, H2BC12, PLPP7, SNPH, SCYL1, UBE2L3, BEAN1, MAD1L1, SGSM2, KDM5C, WASHC4, FMNL1, ECM1, PITPNM1, MAP3K10, R3HDM4, DDX3X, SERTM1, ZBTB34, POLR2E, ITPKA, YES1, UBA52, RPS6KA5, RASL10A, PPP1R11, IQSEC1, BEX2, NDUFB9, NHLRC2, SAR1B, CEP97, KCNH3, RIT1, IMP4, SGSM3, FAM163B, TGIF2, FIGN, FAM76B, PA2G4, PI4K2B, MAFG, TMEM50A, SPC25, RBP4, MYL6B, CHRNE, STUB1, BTBD6, DORIP1, FRS3, ZNF292, COL4A2, KLF3, FBXL16, GLRX5, HSF1, ZNF37A, SLC35A5, UBE2O, SEC11C, BABAM1, CDK6, UBE2M, THOC1, NTNG2, LRSAM1, TGFB2, DACT3, IL27RA, CDH4, MKLN1, PPP1R37, MPG, DGKZ, SYTL2, TIPIN, ABCG1, UQCR11, MAPK12, ZNF652, ZNF865, PLEKHM3, MAPK11, UBL7, ZFP36L2, DLG4, SACK1H, RUFY1, NAALADL2, FSD1, GPAM, CYGB, CLTA, RUFY2, PGAM5, SOS2, NPAS1, GUK1, LBR, ZNF107, ZNF283, TNFRSF11B, SPATC1L, FKBP1A, SCAMP5, FKTN, DMWD, RPL32, TGFBR3L, COG1, ZBTB1, SHISA5, NACC1, ALKBH5, RAB26, BFAR, YWHAE, SLC22A10, MIGA2, MLF2, NRGN, BASP1, C3orf70, NPM2, FAM217B, LRRC20, TOR1AIP1, TMEM160, TMBIM6, GPM6B, MTAP, SLC66A2, SMIM29, KLF16, BSN, RNPS1, OPRD1, EIF3K, PRSS16, DST, MTCH1, ZNF254, DNAJC3, ASPHD1, ADTRP, NRG4, PDXP, DDR2, KLK5, PSMD4, DCTN3, HS6ST1, CEP85L, DYNLRB1, SRGAP1, PRDM8, POC1B, LRIG2, RPRML, NEXN, CRNKL1, MEN1, LIMK1, TRMT112, CLIP4, TRAF6, CHLSN, BTBD2, PPM1B, RAB11FIP3, ZPR1, EXT1, BNIP2, INSYN1, DAGLA, GOLGA7B, POLK, ERCC2, DAB2IP, TAF10, STMN3, CRIP2, HSD11B1L, HSPBP1, TAS2R20, DENND4B, SGCE, PRKG2, SEMA6D, ZFP36L1, COXFA4, MGAT4B, MRPL19, H1-10, ZMPSTE24, RITA1, SH3BGRL3, MON1A, PALS1, ZNRD2, OTUB1, MRO, ZNF225, PRRX1, PPIG, NDUFB4, ZSWIM6, RHBDL1, UNC13A, ZNF367, SATB2, CCK, ZNF358, ZNF48, EXOSC6, LINGO1, SCD5, SNX7, RAB40C, PLEKHG5, PCBD2, ZIC1, FMO5, ZXDA, CTBS, INSR, ST6GALNAC6, TIMM10, HPCAL1, SEL1L, STK40, PSTK, AJM1, CITED2, NT5E, CA7, LRMDA, PANX2, DBX2, TP53BP2, LSM4, CYLD, SSU72, SH3GL1, ZBTB41, SNRPD2, BMPR1B, MIEN1, CNGB1, YWHAH, PRDM11, GRAMD1C, SESTD1, STK25, EPS8, GNA11, CDH22, SLC25A22, SMURF2, SSR3, NANOS3, FKBP7, RPS26, FBXO3, RAP1B, NOP10, PTMS, AGRN, ATP7A, KIF2A, CCDC34, TBKBP1, WBP2, PALM, ABCA1, RERG, CMTR2, ZNF469, STYX, SH3GLB1, MRPS11, FAM171A2, SCARF2, ATP6V1F, CA11, ETV4, COX5A, PSMD8, GPSM2, CHST1, GRP, CLUH, TMC1, ST6GALNAC3, PCMTD2, TMEM221, ADD3, GTF2F1, MRPL55, FBXL19, TMEM151B, MEA1, CCDC177, DVL1, RABL6, PFKL, CDK5R2, MYRIP, ATP5PD, CACTIN, PRRC2A, SGCB, MIER3, KCNK12, UBXN6, CCDC88A, CD164, ANKRD33B, SPEG, TM9SF3, ANTKMT, POLR2L, BSCL2, C17orf107, LPP, DMTN, FMN1, BHMT, FBXO27, RIMOC1, PRELID1, FBXL7, MPZL1, SGO2, COX8A, INMT, TLE5, PSMG3, CUEDC2, PNPT1, BMAL2, HAT1, DARS1, COX6A1, LYPLA2, NICOL1, AP2S1, INTU, FFAR4, ASPDH, CTBP1, ASF1A, EFEMP1, GPRIN1, AQP3, RPS28, FKBP8, CD69, MRTO4, MMP24OS, GNG3, STAM2, ZNF84, MITD1, KLHDC3, NISCH, LCOR, SNRPC, SMC5, EPHB6, PPP1R16A, TMEM260, SASS6, PELI2, PARD6A, B4GALT2, CHMP6, BBS10, MANF, BROX, PTHLH, SYPL1, GALNT9, CCDC124, PPP1R12C, MBTD1, SIN3B, LPAR3, PLEKHM2, HMGA1, FBXL18, PPP2R1A, KLHDC1, GALNTL5, STAP2, PFDN6, TNPO1, FXYD7, ADAMTSL2, RBM41, ZCCHC8, TUBG2, KCNAB2, RICTOR, LIPT1, SUPT5H, GIT1, MID1, VAV2, ALCAM, PEX26, LEPROTL1, DDX49, PPP2R5A, SLC39A4, MED10, ABHD8, REX1BD, METTL26, AXIN1, HAUS8, CEND1, CDK16, PTPRZ1, EVI5L, VPS9D1, AGPAT5, ATP6V1D, EBLN2, TBC1D15, OAZ1, ODR4, NDUFA3, SLC14A1, STK17A, LRRK1, TNK2, ZIC5, ZFPM1, ELOVL2, LAMB3, FOXO1, HAUS6, TRIM13, CNOT1, WASHC5, NSFL1C, CKLF, ILRUN, RNF208, PPFIA3, KMO, CNIH2, TWF2, ZNF280D, GLIS1

Column: 41398_2019_642_MOESM5_ESM.xlsx-FControl_overlap-Ensembl
Caption: S5. We next compared DEGs in males with MDD to male-female human DEGs (Table **S4**)  Supplemental Table 4
Genes (1424): MED24, MKLN1, CLCN3, INSR, BTBD6, ERCC6, ALYREF, LPP, P4HA1, ITM2B, CDH22, RPL32, SPMAP2, LRAT, GABPA, OAZ1, IKZF5, USP1, RTL8C, MIGA2, KLK7, GAP43, R3HDM4, STK32C, EVL, LIMD2, PPP1R11, CDC37, TTR, SREBF2, RPS6KL1, PIK3CD, NRG4, NDUFB9, RIMOC1, SMIM15, ZNF697, CCDC50, PLA2G7, LASP1NB, SEL1L, BMAL2, NDUFA8, BTBD2, PPP6R3, H2BC12, TTN, FBXW5, ZNF367, PPP2R5A, PIN1, PRPF39, GABRG1, PDE4C, PRKG2, FKBP7, RNF208, NAA38, STIM2, CEP78, COL4A2, TOP1MT, SPATC1L, UBR2, TGIF2, NECAB3, MCAT, ZNF644, METTL14, CRYBB1, PNPLA7, MRO, ZIC5, DOC2A, RTN4R, RAB11FIP3, PPP2R1A, IL27RA, ZNF225, INPP5J, MINDY2, ABLIM3, STK40, CEP97, MYO6, ATP6V1D, MRPL34, ZNF28, CACNB1, USF2, PTMS, POLK, PDXP, SNAP47, STMN3, CCDC177, ANKRD13D, STMP1, PNKD, PANX2, FERMT2, IRAG2, TRPA1, MEGF10, ZNF37A, SOD1, ABR, DTX1, PHYHIP, FBXO44, TUSC1, VEGFA, PTGES2, SRGAP1, BICDL2, CPNE3, ZNF335, ZNF260, MDM2, ZNF628, RHOBTB3, C19orf47, NPDC1, UBR5, CLUH, NDUFA2, UTY, FBXO3, GFUS, MARCHF8, RIC8A, CAMK2A, GRK2, LRP6, ABCD3, RPL26, BAIAP2L2, THAP12, UQCR10, DLG4, MANF, TRNP1, CYLD, PCBD2, DYNLRB1, TMSB10, NISCH, SLC35D1, NRGN, RBP4, TEAD1, ASPH, REXO1, PNMA8B, TP53BP2, ST8SIA1, LCA5, MAPK8IP2, ANKRD39, FGF2, MATCAP1, TMEM9B, USP48, YES1, ZFP36L2, SLC38A9, OTUD5, LRMDA, INO80D, CRYBG3, PTCD3, SESTD1, DENND4B, NACC1, LBR, PFKL, CEP170B, NEURL4, STX1A, GOLGA4, MPPED1, BCHE, PON3, RPS15, FBXL18, ACAP3, ZNF207, IRF2BP1, CNOT6, MROH1, LGR4, NMD3, UEVLD, ARL13B, BMERB1, HSF4, ARHGDIG, RTN2, CPLANE2, TPR, P2RY1, FIGN, SASS6, ILRUN, ENDOG, PPP1R3F, ACOT8, MAST3, PDZD4, POU2F1, CHMP6, MT3, SYNJ2BP, THOC2, ZC3H7B, BAG6, UBL7, HRH3, USP3, EPHB6, EXO1, CCM2, TMEM240, SEC11C, XTBD1, LRFN4, PGAM5, TMEM170A, TTC9B, HS6ST1, UBXN6, DMRTA1, MAP1LC3A, ITGB8, MRPS12, NBEAL1, ERCC2, CAMTA2, PSTK, PSD, RPS6KA4, PRELID1, PRDX5, SCAF1, KLF16, PPIA, HMGA1, KCTD17, PPARG, TRMT112, PCMTD2, HSF1, BCL7B, GABARAPL1, ILF2, IQSEC1, ZIC3, STXBP3, CCK, MED10, MAPK8IP1, MRPL19, ZNF292, ADAM10, SSR1, TMEM50A, ZBTB14, ADGRB1, SNX24, IGFBP4, RBPJ, RPL39L, FRS3, ITGAV, YIPF4, G6PD, CES2, BEX1, ARPC2, IRX2, DDR2, ZMPSTE24, HAGH, HPCAL1, POU3F2, SNX7, POLR2E, CAMSAP3, RITA1, TTPA, RO60, CD69, EDF1, ABLIM2, RPL8, UQCRQ, STK25, BEGAIN, CC2D1A, CHPT1, CKLF, RCOR2, STAP2, YPEL3, GNAZ, RPL14, SNCB, ZNF865, PLRG1, ATP13A5, ZDHHC8, RASL10A, MRPL41, WIZ, CIZ1, DAGLA, DDX49, AGL, REX1BD, FMN1, ATG4C, C12orf60, MBIP, FMNL1, PACSIN1, CCNT1, SACK1H, ATP6V1F, E4F1, TCEAL2, BRSK2, ATP5MC1, PSME3, RAB40C, ZFP14, TOR1AIP1, ZNF175, RPL15, ADCYAP1, LTN1, MTF2, TAF1A, MEIS3, MICOS10, CNIH2, POLR2L, ZNF395, ZNF107, CSNK1E, EBLN2, FEM1C, NT5E, TMEM106B, GUK1, SLC17A7, ZNF430, IGSF9B, SPSB3, C17orf107, MFAP3L, HDAC5, ATL3, CUX2, ZNF253, LIN7B, BEAN1, LIPT1, KDM3A, SYTL2, MTCL1, WASHC4, SCD5, LAMTOR4, SLC66A2, WDR86, MLF2, YPEL4, NDUFB10, JPH3, CRNKL1, BHMT, MID1, HABP4, RHEBL1, COXFA4, PALM, ZMAT1, GALNT1, MEGF9, MIS12, ZFP69, CTXN1, CEPT1, TLCD3B, AGBL5, AP1S1, CDH4, PARD6A, KCTD7, PAG1, TECPR1, CCDC88A, DDX3X, FBXL19, RAB11FIP4, DPY19L3, PLD3, PPP1R26, MAPK11, TGFBR3L, ZNF652, LEAP2, ZNF358, SOCS4, ZFPM1, PEX26, SERTM1, PPP1R9B, IKZF2, BCKDK, WTIP, GLDC, SPATS2L, DDN, FARSA, TSPOAP1, UNC13A, SLX4, MAPK3, MAFG, VPS51, TMC1, DUSP3, UBE4A, SPIN2B, RALB, OTUB1, LSM4, BSN, USP37, SBF2, CNOT6L, UFL1, CACNA1I, SPTBN1, UBE2S, LMO4, ELOF1, BFAR, MSI2, TESC, NOXRED1, CA7, GPR75, LRRK1, GPX4, INTU, PITPNM3, DGCR6L, SNPH, NMRAL1, ATP5ME, GPRIN1, EMC2, PSMB7, NT5C2, TESK1, CMTR2, SEPTIN9, RNPS1, HBP1, TAF6, TOX4, MEIS1, TLCD5, NEDD1, TOM1L1, CCKBR, RUNDC3A, ADAMTS10, FMO5, NEK1, NEURL1, CHCHD10, HAUS8, C18orf54, IQSEC2, STARD10, CYB5R4, KLHDC3, NUDT14, LIFR, THOC1, ENSA, ASB4, FLT3, SCAMP5, RAP1B, CCDC34, PAQR8, KNDC1, PPP1R35, NR2F1, BNIP3, TSR3, CD38, PRSS12, TET1, MTAP, GADD45GIP1, CAPN7, INSYN1, CASKIN1, PAXBP1, DOCK7, TMEM260, WBP2, ZNF654, MATK, FXYD7, EFHD2, MAGOHB, NEXN, DTX3, MPZL1, BBS10, ADD3, SEPTIN5, RPRML, ZBTB41, C11orf68, WDR83OS, DVL1, LMAN1, GPC1, ST3GAL2, LMBRD1, PTPDC1, PMP2, TNK2, HSD11B1L, DCAF4L1, SCYL1, AP2A2, SHC2, ZNF678, DARS1, NGRN, BTNL9, CITED2, APBA2, KLHDC1, FKBP8, FZD9, MAP1S, RUFY2, MRTO4, CCDC77, ZNF528, UBQLN4, MAST1, SYNPO, MON1A, KCNH3, ERI1, CCT6B, ODR4, SH2D3C, PIK3C2A, KCNJ4, MRPL39, ZBED5, ATP5PD, PRTFDC1, PIGN, NDUFB7, HSD17B12, OXSR1, EDNRB, ELK1, MYL6B, BABAM1, HES1, ABCB7, BTBD7, ZNF677, EPHB3, KIF5A, ENTPD5, TUBB6, INAFM1, MAPK12, YIPF6, FAM171A2, COX4I1, LRRC58, FBXO7, KCNIP3, ERMP1, CTBP1, MLST8, MEN1, FBXL16, FUT9, RAB31, PAWR, LDAH, ANKRD24, PPP6R1, RNF113A, MBOAT2, COX8A, PALS1, PPM1F, RAB26, TMEM168, TIMM10, BBLN, KCNAB2, RPL6, SAR1B, SLC35F5, KANK3, VPS13C, CDCA5, HPCAL4, RBFOX3, BASP1, KIF3C, LASP1, XPO4, PITPNC1, DMTN, DBX2, ALS2CL, IL12A, NAPA, NT5C3B, PIGA, COXFA4L2, STAM2, ANKRD33B, ADCY6, EVI5L, RTN4RL2, KMO, AMDHD2, MEX3C, INO80B, MYL12B, SNRPD2, GLRX, PPP6R2, EIF3K, USP13, GPS1, SMARCD3, ATP7A, FOXO1, PRKG1, PLOD2, ANKRD28, GNA11, TCEAL5, AXIN1, GDAP1L1, LY6H, FFAR4, RHBDL1, ARF5, C1orf115, PCDHGB1, DCTN3, PRKAA1, MPG, SERP2, POC1B, NME1, PRPF40A, MTERF1, THOP1, MGAT5B, KLK5, AGO4, INTS13, UBE2L3, TMEM151B, AGAP3, CDK5R2, NICOL1, RAB15, RPL36, MRPS11, PLCH2, KIF17, FKTN, PRRX1, HEATR1, SUCO, HMGXB4, ABHD8, RBM41, ZNF48, SLC20A2, SGCB, SLC41A3, TPM1, GALNT3, LRRC20, ASF1A, SMURF2, ANKRD37, RNF157, CYP7B1, NAP1L4, H1-10, KCNQ2, EEF1A2, SPC25, SFT2D1, MIER1, MEA1, ZNF680, TAS2R31, NOS3, SLC35A5, SPEG, CHRNE, RAP1GAP2, RPS7, DGKZ, TAS2R7, IMPDH1, BEX3, TOMM22, CHD5, TMEM221, LDB1, PNCK, HLTF, PIH1D1, CER1, SMS, SBK1, ASB2, LEPROTL1, ZNF469, AHCYL1, LTAP1, SH3BGRL3, FAR1, COX5A, IGSF21, PFDN6, OPRD1, LIMS1, EXTL1, MOB3B, ZNF283, CYGB, KIAA1958, LINGO1, HSD17B6, GALNTL5, FAM217B, ECSIT, TUBA1B, TMEM38B, RNF41, PTAR1, BBOX1, MRPS17, IRX1, TRPM2, STK3, BSDC1, PPFIA3, ASCC1, CCPG1, KCTD3, MIER3, DACT3, GABARAP, DENND6A, PPP1R16A, ZNF81, MMP24OS, YAP1, ZBTB1, ZNF480, MBD3, KLHL28, SUPT20H, CASQ1, PTGR2, MLIP, NF2, PKIG, YWHAH, ESF1, AGBL3, NPL, TTLL12, CLIP4, STT3A, GPR137B, RFX4, MZT2B, SP3, DORIP1, HGS, MITF, POLR2I, ARL16, ASAH1, C12orf43, SNX13, RALA, AGO3, KTN1, ZNF181, CRY1, SNRPC, CEND1, TARS3, GPSM2, POP7, ANTKMT, FIBIN, EQTN, CSNK1G2, RGPD8, NHSL3, MAP3K10, ZNF254, SOS2, CEP85L, NOP10, IMP4, HCFC1R1, MED13, ABLIM1, PLSCR4, UBXN4, GRAMD4, GK5, LIMK1, SSPN, TBKBP1, DPF1, ATP6V0A2, NPAS3, TMED5, NR2F6, MRPL55, SENP7, NR3C2, STRN4, HACD2, UBL4A, CD164, CHRD, SATB2, RGS11, CA11, CDC34, GRK6, BROX, ZNF684, ZXDA, ITPKA, DGKQ, RERG, RMDN1, OLFM2, NDUFA3, NTNG2, TCEA2, KIFC2, SHISA5, NFE2L2, CHST1, LZTS3, COX6A1, TRDMT1, MYBBP1A, FBXO27, SMAD5, TNFRSF11B, USP47, PHF10, TM9SF3, CCAR1, CLK1, KLHL26, ERGIC2, NFIA, COPRS, DLX6, BMPR1B, ZFX, VPS9D1, LRRC42, NLRP1, PCGF5, SLC14A1, MANEA, PRSS16, NHLRC3, ATXN7L3, ADTRP, RPS6KA5, ZNF24, RNF170, GLIS1, DPH6, HAT1, DSEL, ZNF624, CTBS, SLC35A3, SYT5, PIBF1, TM2D1, AGPAT5, SMCHD1, SMC5, ATP5MF, CLCC1, MAP3K12, AQP3, SGCE, PTPRZ1, RHOBTB2, MAB21L1, ABHD3, ATP5F1D, SLC25A23, MICOS13, GAN, OGFRL1, ALCAM, ZDHHC2, WASHC5, NANOS3, NAALADL2, ZNF606, ZFAND4, STYX, ST6GALNAC3, PLEKHG5, ATP6V1G2, TMEM47, ZNRD2, TUSC2, RFTN2, SSBP4, B4GALNT4, KDM5C, NHLRC2, RHOQ, GRIPAP1, MAZ, LRSAM1, SGSM3, FKBP1A, RPS28, AP4E1, MBTD1, TGFB2, ZPR1, GOLM2, JPH4, PDE11A, RPL10A, PRRC2A, SAMD8, TSLIG3C, CACNA1A, HIBCH, PTHLH, RBAK, RNF126, ZNF521, TWF2, NCBP1, BRSK1, CPSF1, SREK1, THAP5, ZNF84, LRP3, MTA3, HAUS6, LDLRAD3, PNPT1, CALM3, ZSWIM6, LYPLA2, UBE2O, INKA2, RRM1, RAB21, NYAP1, GRIK1, TKFC, ZIC4, CLPB, CPNE7, EFEMP1, ACO2, DOK4, TLE5, B4GALT2, NDUFS8, GAK, APRT, PLPP7, KCNK12, EPN1, GPM6B, PAK2, CHCHD6, LAGE3, STAG2, ZNF655, NDUFB4, DEAF1, FAM76B, MYRIP, TWF1, TCOF1, RAB30, ACVR2B, TMC7, TULP3, TFR2, TSPAN12, WDR13, ZCCHC8, CABP1, PLEKHM2, ABCA1, MPND, TFPT, MCF2L, LMTK3, TBC1D1, ATCAY, LACTB2, GTF2F1, DNAJC3, CHMP1A, LRRC2, NSMF, GAPDH, UBE2H, STUB1, SSR3, MAP3K7, CBR4, HSPBP1, GRAMD1C, MIEN1, SEC24A, FBXL7, TUG1, ELOB, IL17RD, MLLT1, SGCD, RPAIN, DCN, MIF, JAM2, KLF3, PSMD4, PPP1R12C, ETV4, PDZD8, ZBTB5, KIF2A, PPM1B, GAS2L1, TRAF6, IL20RA, RASGRF2, SLC71A1, CAMK2N1, TPM3, SUPT5H, SNU13, UBXN7, CCNL1, RPL7A, SPTBN4, ZFP36L1, SUMO3, KIF1A, RNF187, METTL26, TRIM13, ZC3H12C, SLC7A11, GJB2, SPX, ZBED6, VPS28, AIP, RPS18, NPAS1, CACTIN, COX6B1, ZNF638, SGO2, AP1B1, PREX2, SIN3B, DST, SPTBN2, SVBP, CPB1, GSK3A, SMIM29, FICD, TRPM8, FBXO30, EMX1, DMWD, MAP1A, CBX6, ZMYM1, SEC62, GNG12, SBF1, ZBTB45, TMBIM6, MGAT4C, ZBTB34, RHCG, COG1, DICER1, RBM12B, ERCC4, RPS26, DENND6B, CNGB1, TMEM41A, CHLSN, GPAA1, TMEM50B, ASPDH, ZNF280D, UBL3, UNC5A, DLGAP3, DNAJC5, RIMS3, SH3GLB1, MED16, FSD1, TRIR, VIRMA, TPGS1, ZIC2, LPAR3, DLGAP4, ATOSA, FGD5, AJM1, NEUROD2, TBC1D12, ECM1, NSFL1C, GPAM, ARHGEF25, N4BP2L2, PPL, TMEM41B, MGAT4B, RIMS4, TUBA4A, PIGF, POT1, CHMP4B, MTM1, TBL1X, ALDOA, ELOVL5, EEF2, DNPEP, HMBOX1, SEMA5A, SLC11A2, PLEKHM3, LAMB3, MISFA, RAPGEF6, NAA25, SLC39A4, SH3GL1, TMEM160, GALNT9, ZBTB26, UBL5, RPLP2, CDK9, BAP1, TTBK1, NPM2, CBX5, DAB2IP, PRDM8, TXNL4A, TMED7, RUFY1, TAGLN3, UBA6, RDH11, BCL2, U2SURP, ABCG1, ZHX1, CPT1C, EXOC3, AGPAT2, PPP1R37, PKD1, KCNT1, PCDHB15, TASOR, DCAF11, FAM32A, MYBL1, LPIN1, HMMR, ZNF518A, FAM163B, TMEM33, EXOC7, PRDM11, SLC22A10, BEX2, EFCAB14, GNG3, RUSC2, MIB2, TUBG2, BRK1, SGK3, NDUFB8, DUSP23, ZNF605, NELFB, TAF10, PRXL2B, MAD1L1, EXOSC6, PHIP, LRIG2, DDA1, NDUFA13, ADAMTSL2, SLC38A1, INTS1, CLTA, FGD4, RICTOR, FBXL4, BNIP2, MAP3K2, SLC25A22, GXYLT1, CAMKMT, OSBPL9, UBA3, RPL35, TGFA, TMEM220, AR, DPY19L4, CORO1A, CEP95, STK17A, SGSM2, TAS2R20, H2BC15, PPIG, CRIP2, MYPOP, GLRX5, METTL4, PITPNM1, MITD1, INCENP, TAOK2, UBA52, GPC5, ST6GALNAC6, ARRB2, SCN4B, PDF, TMEM132A, GPR162, FRS2, GALNT14, LCOR, TBC1D15, PCSK1N, COL23A1, FBLN2, SUMO1, CLTB, ARID2, ERP44, TEFM, CKB, EXOSC5, SFT2D2, SEMA6B, SYPL1, UQCR11, ANAPC15, DDX41, PI4K2B, ASPHD1, SLN, CDK6, C3orf70, PTGIS, UBE2M, CBX7, SLC39A6, ITGA6, CNOT1, KIF21B, PSEN1, EXT1, SCARF2, COL26A1, CAPN15, EPS8, NDUFS6, BSCL2, KLF12, MTCH1, ENAH, KATNB1, RIT1, EPRS1, GOLGA7B, SHANK3, MEF2D, TIPIN, TBC1D8, CHRNA4, SEMA6D, ZNF445, ALKBH5, PA2G4, SCAND1, PGGT1B, VAV2, YWHAE, MAPK8IP3, CUEDC2, AGPAT4, PALLD, NCS1, ASPNAT, SNRNP25, SMC3, SLC25A48, GRP, EGFR, CA10, NHP2, TMEM132D, CACNB3, PIP5K1C, CCDC124, SIRT1, MLXIPL, RIF1, ZIC1, KCNN1, ELMOD2, STAC2, MAST2, THAP2, ANKAR, PSMG3, C2CD4C, NAE1, IL6ST, INMT, RNF217, INTS2, CDK16, THAP4, AGRN, AP2S1, CCDC85B, APH1B, PHC3, ZNF124, SSU72, ARHGAP42, PPARD, FBXO41, PSMD8, CTNNBIP1, YDJC, ARSB, GIT1, FAM89B, TPI1, PELI2, ARPC5L, CHTF8, ELOVL2, TNPO1, RABL6, LRCH3
